Paper: PMC11097467
Gene lists read by software from the paper's tables and supplementary files (Rummagene). Names were converted to human gene symbols, whatever the organism studied; row order is not kept.

Column: 13293_2024_618_MOESM3_ESM.xlsx-candidates_female_vs_male-gene_symbol
Genes (229): CSMD2, PLCXD1, KIRREL3, ADAMDEC1, ASGR2, ZMAT4, DNAJB1, ARC, PRSS16, TYRO3, TMEM74B, SLC17A3, KLRC1, NPIPA1, NLRP2, GSG1L, FDCSP, DRC12, DHRSX, PCDHGB5, MYH14, HOXC4, SULF2, ZNF280B, MEOX1, CDNF, INAFM1, AK5, SNX31, IFT43, GRB7, TPSD1, RARRES2, CDKN2A, HSPA6, CNNM1, PSTPIP1, SHB, NLRP14, MAPK11, ESPN, SMARCD3, DDX43, IFNLR1, ATG16L2, LRRC75B, ST6GAL1, P4HA2, MYOM2, CCDC116, ADIPOQ, SIGIRR, THPO, HDC, HSPB1, MICALL2, BTN1A1, DYRK3, IFI44L, ATP8A1, TMEM38B, PABPC4L, CBLN1, ITPKA, SERPINI2, TMEM44, L3HYPDH, LIF, SHISA6, FAM228A, CXCL1, WDR17, CHRNA10, COLQ, ARVCF, KRT7, FOXD2, PCDH9, FOSB, SALL1, KCNQ5, SHISA2, EFEMP2, CCL3, TEX29, SAMD14, TAF4B, POMC, ABCG8, SLC44A4, ITGA5, DNASE1L2, INSYN1, ARSI, PPP1R15A, EFS, TPD52, IRF4, IFI6, MMEL1, FZD5, ABCG5, IFI44, GPSM1, TMEM81, CIDEC, YBX3, G2E3, ZBED1, BCHE, CSF3, OOEP, CXCL8, TPM2, ZMYND10, RGS11, SHROOM1, PLAG1, ASXL3, CHRD, CDK3, SAP25, HBG1, ALDH4A1, PI3, FZD3, NLRP7, ARHGDIG, POLR3G, KLKB1, PAX8, HBM, ZNF714, PSPN, CD99, MAMDC4, NOMO2, WNT11, AARD, PLEKHA4, SOST, ADGRB1, KIF12, DENND5B, PKLR, PPP2R3B, MDK, PIWIL1, SPESP1, TTLL9, HBQ1, NEB, IL3RA, EPHA8, TXLNB, DAPP1, LAX1, SAXO3, UTS2R, SPOCD1, NUMBL, CDH20, ERBB4, GPR55, BHLHE41, FAM187B, GH1, TGM1, KCNJ16, PCDHA3, CALCRL, TRPM4, PROZ, LSMEM1, VEGFA, SLC27A6, ADAMTS6, MTMR11, DCLK2, RASGRP3, BATF3, TRIB3, FCGR2C, SCAND3, HBA2, CBARP, GUCA2A, GSDMD, MBLAC2, DMRTC2, CLIC3, RGS13, CLEC18B, SERPINA9, USP43, PCDHAC1, CXCL14, GNA14, REEP6, ASMT, TMIE, AICDA, CALCA, HSF2BP, MYH2, AGER, SERTAD1, SPACDR, GDPD3, CNMD, RORC, CCDC17, CHGB, PHF21B, IL17RE, HBG2, ZFP36, FCRL3, KRT2, PTPN20, L3MBTL3, NKD2, HOGA1, PYGO1, DDIT3, HILPDA, NUGGC, TBC1D3E, ALS2CL
